Source: Rummagene, which extracts columns of genes from supplementary tables. Genes are given as human symbols even where the study used another organism, and not in the table's order.

Genes (8): FASN GPR3 GSDMD MPG NCF1 STING1 TLR8 TLR9
Column: fimmu-16-1576739.nxml-Table_1-Targets

Paper: PMC12187809
